Paper: PMC3536808
Gene lists read by software from the paper's tables and supplementary files (Rummagene). Names were converted to human gene symbols, whatever the organism studied; row order is not kept.

Column: pone.0052997.pdf-2-Cytokine
Genes (15): IL13, IL7, IL4, VEGFA, IL17A, CCL2, IL15, IL6, IL2, IL9, CCL5, CXCL10, IL10, TNF, IL1RN
